Gene lists read by software from the paper's tables and supplementary files (Rummagene). Names were converted to human gene symbols, whatever the organism studied; row order is not kept.

Genes (19): CA13 SLC4A4 CA4 SLC4A9 CA2 SLC4A5 ZEB1 CA12 GSC SLC4A10 SLC4A7 ACTB CA3 SLC4A8 LOX CA9 LDHA CA7 ZEB2
Column: mmc1.docx-2-Gene

Paper: PMC8844412
